Paper: PMC10576967
Gene lists read by software from the paper's tables and supplementary files (Rummagene). Names were converted to human gene symbols, whatever the organism studied; row order is not kept.

Column: peerj-11-16197-s001.xlsx-Table_S1-NFE2L2
Caption: screened according to gene annotation by using 19 cuproptosis-related genes retrieved from previous studies (**Table S1**)  Supplemental Tables  Click here for additional data file
Genes (18): NLRP3 PDHB DLST MTF1 DLD DBT LIPT2 ATP7B CDKN2A ATP7A PDHA1 SLC31A1 DLAT LIPT1 GLS LIAS GCSH FDX1
